Paper: PMC9356049
Gene lists read by software from the paper's tables and supplementary files (Rummagene). Names were converted to human gene symbols, whatever the organism studied; row order is not kept.

Column: 41467_2022_32052_MOESM4_ESM.xlsx-Scgb1a_tumour_vs_control-MotifName
Caption: irrespective of their cell of origin or the mouse line from which they originated, (Scgb**1**)  Supplementary Data 1
Genes (30): ATF3 BACH2 BATF EGR2 FOSL1 FOSL2 FOXA1 FOXA2 FOXA3 FOXD3 FOXF1 FOXK1 FOXK2 FOXL2 FOXM1 FOXO1 FOXO3 FOXP1 HAND2 HOXB13 JUNB NPAS4 PRDM1 RFX2 STAT4 TEAD1 TEAD2 TEAD3 TEAD4 ZNF711

Column: 41467_2022_32052_MOESM4_ESM.xlsx-Scgb1a_control_vs_Sftpc_control-MotifName
Caption: irrespective of their cell of origin or the mouse line from which they originated, (Scgb**1**)  Supplementary Data 1
Genes (34): ATF4 CEBPA CLOCK DDIT3 FOXA1 FOXA2 FOXA3 FOXD3 FOXF1 FOXK1 FOXK2 FOXL2 FOXM1 FOXO1 FOXO3 FOXP1 GATA1 GATA2 HLF HNF1B MITF NFIL3 NKX2-1 NKX2-2 NKX2-5 NKX3-1 NKX3-2 NPAS2 RUNX1 RUNX2 SOX10 SOX3 USF1 USF2

Column: 41467_2022_32052_MOESM4_ESM.xlsx-Sftpc_tumour_vs_control-MotifName
Caption: irrespective of their cell of origin or the mouse line from which they originated, (Scgb**1**)  Supplementary Data 1
Genes (28): ATF3 BACH2 BATF DUX4 EGR2 FOSL1 FOSL2 FOXA1 FOXF1 FOXO3 HLF HOXD13 JUNB MEF2A NKX2-2 NKX2-5 NPAS4 PRDM1 RFX1 RFX2 STAT1 TEAD1 TEAD3 TEAD4 TRPS1 USF1 USF2 ZNF711

Column: 41467_2022_32052_MOESM4_ESM.xlsx-Scgb1a1_tumour_vs_Sftpc_tumour-MotifName
Caption: irrespective of their cell of origin or the mouse line from which they originated, (Scgb**1**)  Supplementary Data 1
Genes (27): CEBPA ELK4 ERG FLI1 FOXK1 FOXO1 FOXO3 GATA4 GATA6 HLF HNF1A HNF1B IRF1 IRF3 MEF2B NKX2-2 NKX2-5 PBX3 RUNX1 RUNX2 SOX10 SOX15 SOX2 SOX3 SOX6 TEAD2 TEAD3
